Source: Rummagene, which extracts columns of genes from supplementary tables. Genes are given as human symbols even where the study used another organism, and not in the table's order.

Genes (15): ABI3, CD22, CEBPD, COTL1, CX3CR1, CYP2S1, FGL2, GFRA2, IFI30, KLF4, LILRA2, NFE2, S100A10, SLC24A4, TIMP1
Column: ard-2022-223645supp001.pdf-6-Target

Genes (8): CD14, CD19, CD33, CD34, CX3CR1, IL3RA, NCAM1, THBD
Column: ard-2022-223645supp001.pdf-8-marker

Paper: PMC10314026
